Paper: PMC11009384
Gene lists read by software from the paper's tables and supplementary files (Rummagene). Names were converted to human gene symbols, whatever the organism studied; row order is not kept.

Column: 41523_2024_633_MOESM1_ESM.pdf-1-ESR1
Genes (6): AKT1, BRCA1, BRCA2, ERBB2, PIK3CA, PTEN

Column: 41523_2024_633_MOESM1_ESM.pdf-3-PIK3CA
Genes (27): AKT1, AR, ARID1A, ATM, BRAF, BRCA2, CCND1, CCNE1, CDH1, CDK4, CDK6, EGFR, ERBB2, ESR1, FGFR1, FGFR2, GATA3, KRAS, MET, MYC, NF1, PDGFRA, PTEN, RAF1, RB1, SMAD4, TP53

Column: 41523_2024_633_MOESM1_ESM.pdf-4-TP53
Genes (28): AKT1, APC, AR, ARID1A, ATM, BRAF, BRCA1, BRCA2, CCND1, CCNE1, CDK4, CDK6, EGFR, ERBB2, FGFR1, FGFR2, KIT, KRAS, MET, MYC, NF1, PDGFRA, PIK3CA, PTEN, RAF1, RB1, RHOA, STK11

Column: 41523_2024_633_MOESM1_ESM.pdf-4-TP53_1
Genes (27): AKT1, AR, ARID1A, ATM, BRAF, BRCA2, CCND1, CCNE1, CDH1, CDK6, EGFR, ERBB2, ESR1, FGFR1, GATA3, GNAS, KIT, KRAS, MET, MYC, NF1, PIK3CA, PTEN, PTPN11, RAF1, RHOA, SMAD4
